Paper: PMC7034510
Gene lists read by software from the paper's tables and supplementary files (Rummagene). Names were converted to human gene symbols, whatever the organism studied; row order is not kept.

Column: ZJEV_A_1722385_SM6111.docx-0-Gene
Caption: Supplemental Material  Click here for additional data file
Genes (10): ATF4, CLDN5, DDIT3, ERN1, ERO1A, GAPDH, HSPA5, ITPR1, PPP1R15A, TJP1

Column: ZJEV_A_1722385_SM6111.docx-1-Gene_Symbol
Caption: Supplemental Material  Click here for additional data file
Genes (44): ALPI, ARIH1, ASDURF, CHMP4B, CIB1, CLMP, COPE, DAGLB, EDIL3, EIF4G1, EPN1, EPS8, FLVCR1, GBE1, GGT1, GPRC5C, GTF2I, HADH, LMAN1, M6PR, MEMO1, MTA1, MUC13, NHERF1, NHERF2, NPC1, PABPC4, PRKAR1A, RAB40C, RPL28, SHOC1, SLC16A7, SLC35F2, SLC38A5, SMU1, STX7, TM9SF2, TM9SF3, TMC7, TMEM165, TSEN15, TWNK, VSIG8, ZFX
